Paper: PMC3563581
Gene lists read by software from the paper's tables and supplementary files (Rummagene). Names were converted to human gene symbols, whatever the organism studied; row order is not kept.

Column: 1471-2164-13-521-S2.csv--GeneID
Caption: alter the number of linkage groups. The consensus female map contained 1,057 markers in **2**  Additional file 2Supplement 1b. RAD sequences and annotation list from paired-end assembly  Click here for file
Genes (268): CHST6 LGR4 ADGRV1 FBXL4 NFIA ELK1 UBE4B ZYX GAS2 MECOM CNNM2 DDB1 MPP3 SYT9 AP2A1 CASR POP1 GLI2 COG8 SERPINF2 GRM7 SPHK2 STK38 KMT2C MTF1 SCN2A NODAL RADIL PTN TLK2 CD68 FAS IPO7 NFRKB GPER1 AGO1 VPS18 EPHA5 ZFHX3 BAG6 RBM12 TSHZ3 RTL1 IRS1 SCN1B VEZF1 CARM1 DCN FBXO6 NAV3 MAGI2 VAMP4 GNE BIRC6 SBNO1 PYGB KSR1 NMT2 LMX1A ID1 RSPO1 FLT3 KDM2A PKN2 NOVA1 SPTBN1 SC5D TRPM5 LMNA FRYL TLN2 RBMX WTIP MYLK PAN3 NAV1 PLK2 STS RUFY3 DTX4 EXOC1 KDM3B DIP2B CD22 TRAK1 PIGA TENM3 MYH10 EPHA4 IGF1R KCNH2 VSX2 TUFM ARHGAP33 TEX10 EIF3L GPA33 DLD VPS54 GCOM1 TULP4 RASA2 CDR2 TRIP12 MSH2 ESRRG TLE1 SPEG NOVA2 KDM6A FBN3 ARL1 ARHGAP44 NBR1 IRAG1 ADAP1 BAZ2B HSPA1A PTPN3 ST8SIA6 ETV6 SV2A PLEC SYNE1 SRSF9 MYO15A CLIC6 MRC2 DDX6 KRI1 CSRP3 KIF5C RYR3 CEP162 TAF2 MDH1B TMF1 AAMP RPN1 HDAC9 RPS4X MAPK8IP3 RSRC2 CXXC4 TNIK BPTF TTC28 NBEA MEF2A NAA35 HHIP SMG1 KLHL8 ZC3H6 ITPR1 ACTN1 CUX1 PPP6R3 CDK15 TYRP1 ING1 SMG5 ECT2 CWC22 SIX4 USH2A PEG10 SNX16 PUM2 IBTK UACA HUWE1 PCLO RYR2 NET1 RGS7 SRGAP2 RASAL2 NLGN2 VGLL3 NUP98 PCDH8 SNX21 KCNH1 OPA1 TBCEL TDRD1 NR2C2 TEN1 CAPS2 ERF MYO1E TAB3 PALM2AKAP2 IGF2R MYH6 GLRA1 TLR3 CAB39 CNN1 ACACA PKD1 KALRN IMPG2 KCNJ11 TIAM1 FRMD3 UBR4 CMIP HMCN1 VAMP2 EPC1 PDCD11 MYH11 FNIP1 ARSJ LFNG STAT3 VPS39 TRPC5 ACSF3 MYO5A DCLK2 SYNE3 KDM2B GP5 WWC2 RGS17 DCX CD2BP2 VPS11 SIAH2 NFAT5 GMCL1 RORA TULP3 CHD8 PSPC1 CHD4 PTPRE TRIP10 CDH11 GFM1 TEX2 ALDOA KDM4C NIPBL CSDE1 VASN SEC63 BCOR NAV2 ADGRL3 HELZ UBR2 COPA NKRF NCS1 NSD3 SUMO3 KSR2 CGNL1 KCNA1 FUBP3 HCK UBR5 ROBO1 VLDLR
